Source: Rummagene, which extracts columns of genes from supplementary tables. Genes are given as human symbols even where the study used another organism, and not in the table's order.

Genes (6): ACAN, ADAMTS5, COL9A1, MMP13, SOX9, TNF
Column: main.nxml--Category
Caption: ECM proteins in ACs, as well as their significance in the pathogenesis of OA (**Table 1**)  Gene expression changes mediated by epigenetic mechanisms in osteoarthritic chondrocytesDNA methylationTFsSOX9CytokinesTNF-alphaProteinasesADAMTS5MMP-13ECM proteinsCOL9A1ACAN

Paper: PMC4421878
